Source: Rummagene, which extracts columns of genes from supplementary tables. Genes are given as human symbols even where the study used another organism, and not in the table's order.

Genes (1782): AATF, ABCA4, ABHD17C, ABHD2, ABLIM1, ABR, ACKR3, ACLY, ACOT6, ACOT7, ACOX1, ACP7, ACSL1, ACTL10, ACTR1B, ACVRL1, ADAM11, ADAM33, ADAMTS15, ADAMTS2, ADAMTSL1, ADAMTSL5, ADAP1, ADAT2, ADCK1, ADCY1, ADCY6, ADCY9, ADGB, ADGRA1, ADGRD2, ADGRF1, ADGRF3, ADGRG6, ADM, ADO, ADPRHL1, ADRA1B, ADRA2C, ADTRP, AEBP1, AFAP1L1, AFF1, AGAP1, AGBL2, AGBL3, AGGF1, AGK, AGL, AGR3, AGTRAP, AHCY, AHNAK, AIFM2, AK2, AK5, AKAP5, AKAP8, AKAP8L, ALCAM, ALDH18A1, ALDH2, ALDH8A1, ALG11, ALK, ALKAL2, ALKBH5, ALLC, ALOX5AP, ALPK2, ALX4, AMBP, AMBRA1, AMN, AMPD3, ANGPTL5, ANK2, ANKLE2, ANKRD13B, ANKRD26, ANKRD44, ANKRD55, ANKRD63, ANKRD9, ANO7, ANXA2R, ANXA4, AP5Z1, APH1B, APLF, APLP2, APOBEC4, APOL6, AQP2, ARFGAP2, ARHGAP20, ARHGAP21, ARHGAP22, ARHGAP5, ARHGAP9, ARHGEF1, ARHGEF10, ARID1A, ARK2C, ARL10, ARL14, ARL4D, ARNT2, ARRDC4, ART5, ASAH1, ASIC4, ASPH, ASPM, ASPNAT, ASXL1, ATAD3A, ATAT1, ATF6B, ATF7IP, ATG13, ATG16L2, ATOH7, ATOH8, ATP11A, ATP1A3, ATP5PO, ATP6V0C, ATP6V0E2, ATP6V1F, ATXN3, AURKA, AVL9, AXIN2, B3GALNT2, B3GNT6, B4GALNT1, B4GALT4, BAD, BAG6, BANK1, BANP, BARHL2, BBC3, BBS9, BCAT1, BCAT2, BCL10, BCL2L10, BCL2L14, BCL6, BCO2, BDP1, BEAN1, BEND7, BFSP1, BHLHA15, BHLHE40, BID, BIN1, BIRC3, BMERB1, BMP6, BMP7, BMPER, BNIP3, BPGM, BRD9, BTAF1, BTBD9, BTN2A1, BTN2A2, BTN3A2, BTNL2, BZW1, C11orf87, C11orf91, C12orf42, C15orf61, C18orf63, C1QL3, C1QTNF4, C1QTNF8, C1orf216, C1orf52, C2orf68, C2orf76, C4orf51, C5orf24, C6orf132, C6orf136, C8B, CA4, CABCOCO1, CACNA1C, CACNA1E, CACNA1I, CACNG3, CACNG7, CACUL1, CACYBP, CALCA, CALCOCO2, CALHM2, CALHM6, CALU, CAMK2D, CAMSAP3, CAMTA1, CAND1, CAPRIN2, CAPZB, CARD14, CARD6, CARHSP1, CARTPT, CASP3, CASP7, CASP9, CAV1, CBLB, CBLC, CBR1, CBR3, CBR4, CBX1, CBX4, CBX5, CBX8, CC2D1B, CCDC167, CCDC34, CCDC42, CCDC63, CCDC71L, CCDC83, CCN1, CCND2, CCNDBP1, CCNG1, CCNY, CCSER1, CCSER2, CD160, CD180, CD302, CD320, CD37, CD38, CD5, CD58, CD70, CD8A, CDC123, CDC20, CDC25B, CDC42BPG, CDCA4, CDH1, CDH22, CDH23, CDH24, CDH5, CDH6, CDK11A, CDK5R2, CDK5RAP2, CDK6, CDKN2AIP, CDX2, CEACAM3, CEBPB, CECR2, CELF4, CENPE, CENPN, CENPV, CENPW, CEP104, CEP135, CEP170B, CEP68, CERK, CERT1, CFAP126, CFAP36, CFAP52, CFAP69, CFAP70, CFAP73, CFLAR, CHCHD10, CHD1, CHD1L, CHD4, CHD5, CHLSN, CHMP6, CHMP7, CHN1, CHRAC1, CHRDL2, CHRM2, CHRNA10, CHRND, CHST2, CHTF18, CIAO2A, CIAO2B, CKB, CLBA1, CLCN7, CLDN4, CLEC4C, CLIC1, CLIC5, CLIP4, CLSTN1, CLXN, CMC2, CMTM4, CNBP, CNNM2, CNTN2, COA4, COA5, COL11A2, COL18A1, COL1A1, COL3A1, COL5A1, COL5A2, COL5A3, COL7A1, COLEC12, COLGALT1, COPB1, COPG1, COPS7A, CORO2B, COX4I2, CPNE3, CPQ, CPT1A, CRABP2, CRADD, CREB3L1, CREG2, CRIM1, CRIP1, CRISPLD2, CRPPA, CRY2, CRYBB3, CSF1R, CSGALNACT2, CSNK1A1L, CSNK1G1, CSNK1G2, CSNK2B, CSTPP1, CTBP2, CTCFL, CTDSP1, CTDSP2, CTHRC1, CTNND1, CTSB, CTSL, CTSZ, CUL1, CUX1, CWC22, CWH43, CXXC5, CYB561, CYB5B, CYB5R1, CYGB, CYP21A2, CYP26C1, CYP2J2, CYP4F3, CYSLTR2, CYSTM1, CYTH1, D2HGDH, DAB2IP, DACT1, DACT2, DAXX, DBX1, DCAF1, DCAF12, DCAF5, DCAKD, DCC, DCN, DCTD, DDB2, DDIT4L, DDR1, DDX1, DDX41, DDX56, DDX60L, DECR1, DEDD2, DEGS1, DEGS2, DENND1A, DENND3, DEPDC1, DERA, DESI1, DGKB, DGKD, DGKQ, DHCR7, DHRS3, DHX37, DHX58, DIP2A, DIRAS1, DISP1, DLG1, DLGAP2, DLL3, DLX6, DNAI1, DNAJA2, DNAJA4, DNAJB6, DNAJB7, DNAJC16, DNAJC18, DNAJC25, DNAJC6, DNAJC7, DNAL4, DNLZ, DNMBP, DOC2B, DOCK7, DOP1A, DPH5, DPT, DPYSL2, DPYSL3, DPYSL4, DRGX, DST, DTWD1, DTYMK, DUSP23, DUSP29, DUSP7, DYDC1, DYRK2, EBF1, EBF2, EBI3, ECE1, ECM1, EDARADD, EDEM1, EDN1, EDN2, EDN3, EDNRA, EEF1A1, EEF1A2, EEF1D, EEF2K, EFHD2, EFNA2, EGFL8, EGFLAM, EGFR, EGLN3, EGR2, EHD2, EIF3G, EIF4E2, EIF4EBP2, EIF4G1, EIPR1, ELAC2, ELAVL4, ELF2, ELMOD3, ELOVL1, EMILIN3, EML1, EMP1, EMX1, EN1, EN2, ENTPD4, EPAS1, EPB41L3, EPC2, EPDR1, EPHA2, EPHB6, EPS8, ERCC3, ERI3, ERICH1, ERLIN2, ERVFRD-1, ESM1, ESR1, ETV1, EVL, EWSR1, EXOC6, EXOG, EXOSC2, EXT1, EYA4, F2, FAAP24, FADS3, FAF1, FAM124A, FAM168B, FAM174B, FAM184B, FAM204A, FAM20C, FAM227A, FAM229B, FAM234B, FAM241B, FAM43B, FAM47E-STBD1, FAM50B, FAM53A, FAM53C, FAM89B, FANCE, FASN, FBN1, FBXL14, FBXL17, FBXL20, FBXO32, FBXO4, FBXO42, FBXW11, FDXR, FEZ2, FFAR4, FGD4, FGF14, FGF18, FGF9, FGFR2, FHIT, FIGN, FJX1, FLCN, FLRT2, FLT3LG, FNDC1, FNDC3B, FOS, FOSB, FOXA1, FOXA2, FOXB2, FOXD2, FOXF2, FOXH1, FOXI2, FOXN4, FOXO3, FOXP2, FRAS1, FRRS1, FRS2, FRY, FZD1, GAA, GABARAPL2, GABBR1, GABRA5, GABRB1, GABRP, GAL, GAL3ST2, GAL3ST3, GALNT2, GALR1, GAMT, GAREM2, GARIN4, GAS2, GATA5, GBE1, GBX2, GCM2, GCNT4, GDPD1, GEMIN5, GFPT2, GJA10, GJA3, GMCL1, GNA14, GNAS, GNB4, GNG13, GNL1, GNPDA1, GOLM2, GOPC, GP5, GPATCH3, GPER1, GPR12, GPR137B, GPR153, GPR17, GPR176, GPR183, GPR3, GPR4, GPR88, GPRC5A, GPRC5B, GPRC5C, GPSM3, GPT2, GPX3, GPX5, GRB10, GRIK2, GRIK4, GRIP2, GRM4, GRSF1, GSDMB, GSE1, GSG1L, GSK3B, GSTM2, GSX2, GTF2H5, GTF2I, GTF3C2, GTPBP1, GTPBP2, GTPBP4, GUCY1A1, GUCY1B1, GUCY2D, GUSB, GZF1, H1-0, HAND2, HAPLN2, HAS2, HCK, HCRTR2, HDAC11, HECW2, HERPUD1, HES2, HES3, HES4, HEXD, HGD, HGFAC, HGSNAT, HIC1, HINT1, HK2, HLA-DMB, HLA-DOA, HLA-DOB, HLA-DPA1, HMGA1, HNF1B, HNRNPL, HOXA11, HOXA2, HOXA3, HOXB13, HOXB3, HOXB4, HOXB5, HOXB8, HOXC4, HPCA, HRC, HRH1, HRH2, HRK, HS3ST1, HS3ST3A1, HSD17B8, HSPA1A, HSPA4, HSPA9, HSPB6, HSPB9, HTR2A, HTR6, HTRA3, ICE2, IER2, IFFO2, IFI16, IFT54, IGF1, IGF2BP3, IGFBP3, IGSF6, IKBKE, IL12RB1, IL17RA, IL20RA, IL31, IL31RA, IL36R, IL40, INHBB, INPP1, INPP5A, INPP5D, INSR, INSYN2A, INTU, IQCE, IQCN, IQSEC1, IRAK3, IRF1, IRF2BP1, IRF4, IRS1, IRX4, IRX5, ISL2, ISYNA1, ITGA6, ITGA7, ITGA9, ITGB1, ITGBL1, ITPKB, ITPRIP, JAKMIP2, JAKMIP3, JARID2, JCAD, JPH3, KANK3, KATNB1, KCNAB1, KCND2, KCNG1, KCNH1, KCNH4, KCNH6, KCNJ16, KCNK5, KCNMA1, KCNS3, KCNV1, KCP, KCTD1, KCTD14, KCTD15, KCTD8, KDM1A, KDM4B, KHDC1L, KHDC3L, KHK, KIAA0408, KIF1A, KIF1B, KIF23, KIF27, KIF5B, KIR2DS4, KLF10, KLF12, KLF4, KLF7, KLHDC7B, KLHL12, KLHL23, KLHL25, KLHL29, KLHL30, KLHL32, KLHL7, KLK10, KLK6, KMT5C, KPNB1, KRABD3, KRTAP2-4, L3MBTL3, LAMA3, LAMC1, LATS1, LCN12, LEF1, LEO1, LEP, LGR6, LHPP, LHX5, LIAT1, LIG3, LIG4, LIME1, LINS1, LIPA, LIPT1, LMF1, LMNB1, LMNTD1, LMNTD2, LMO1, LMO7, LMTK3, LMX1B, LNPEP, LNPK, LPCAT1, LRCH1, LRCOL1, LRP2, LRP3, LRP4, LRP5, LRP6, LRP8, LRRC18, LRRC3B, LRRC49, LRRC71, LRRC8D, LRRFIP1, LRRTM1, LRTM1, LSAMP, LSM14B, LTA4H, LTBP1, LTO1, LUZP2, LY6G5C, LYG1, LYSMD4, LZTS1, MACROH2A2, MAD1L1, MAFA, MAFK, MAGI1, MAGI2, MAL, MAN1C1, MAP10, MAP2K3, MAP3K12, MAP4K5, MAPK8IP2, MAPKAP1, MAPKAPK2, MARCHF10, MARCHF11, MARCHF8, MASTL, MATCAP2, MATN1, MATN2, MBD4, MBNL2, MBTD1, MCF2L, MCF2L2, MCFD2, MCL1, MCM2, MCM9, MCRIP1, ME3, MED20, MED21, MEDAG, MEGF10, MEGF8, MELK, MELTF, MERTK, MESP2, MET, METRNL, MFAP2, MFGE8, MGA, MGAT5B, MGLL, MGMT, MGST2, MICB, MINK1, MINPP1, MIOS, MKI67, MLLT11, MMP11, MMP13, MMP17, MMP21, MMP23B, MNX1, MOK, MON1A, MORC3, MOSMO, MOSPD3, MOV10L1, MPHOSPH8, MPP4, MR1, MRGBP, MROH6, MRPL15, MRPL19, MRPL28, MRPL38, MRPS16, MRPS23, MRPS25, MRPS28, MST1R, MSX1, MT1E, MT1X, MTCL1, MTFR1, MTMR14, MTRR, MTSS1, MTURN, MUC13, MUC4, MVP, MXD4, MXI1, MYH10, MYH14, MYL9, MYO1F, MYO7A, MYRF, MYZAP, NAB1, NAB2, NACC2, NADSYN1, NAE1, NAGA, NAP1L4, NAXD, NBL1, NCEH1, NCF1, NCKIPSD, NCLN, NCOA1, NCR2, NDFIP2, NDRG3, NDUFS6, NEBL, NEDD4, NEFL, NEK2, NEK7, NELL1, NEMF, NEU4, NEURL1B, NEUROD2, NEUROG3, NEXN, NFATC2IP, NFATC4, NFIA, NFIB, NFIC, NFKBIZ, NFRKB, NGFR, NID1, NIN, NKAPD1, NKX2-2, NKX2-3, NKX6-2, NLGN1, NLK, NLRP6, NME5, NME6, NME9, NMRAL1, NOL4, NOP10, NOP2, NOTCH3, NOVA1, NPBWR2, NPFFR1, NPL, NPM3, NPY, NR2C2AP, NR2E3, NR3C2, NRGN, NRIP2, NRP2, NRSN2, NSMAF, NSUN7, NT5DC2, NT5M, NTAN1, NTM, NTN1, NTNG2, NUDT1, NUF2, NUMB, NUP98, OAZ2, ODAD1, ODC1, OGDH, OLIG2, OLIG3, ONECUT1, OPCML, OR6S1, ORAI1, ORAI3, ORC5, OSBPL5, OSR1, OSTF1, OTUB1, OTUD7A, OTULIN, OTULINL, OXGR1, OXSR1, P2RX2, PA2G4, PACRG, PADI2, PAFAH1B1, PAGR1, PALLD, PANK2, PANK4, PAPLN, PAQR4, PARD3, PARN, PARP16, PARP4, PARP6, PAX2, PAX3, PAX6, PAX9, PAXX, PBXIP1, PC, PCCB, PCDHB3, PCDHB7, PCDHGA2, PCGF2, PCP4, PCSK2, PCSK9, PCTP, PDCD1, PDCL3, PDE10A, PDE1C, PDE2A, PDE3B, PDE4B, PDE8A, PDGFA, PDGFRA, PDIA6, PDLIM4, PDX1, PDXP, PEG3, PENK, PEPD, PEX2, PFKP, PGAP1, PGM1, PGR, PGRMC2, PHACTR2, PHACTR3, PHF20L1, PHF21B, PHLDB1, PHLPP2, PHRF1, PIAS1, PIGO, PIGR, PIGV, PIK3IP1, PIK3R2, PILRA, PIP4K2A, PIP5K1C, PITPNC1, PITPNM1, PITPNM3, PITRM1, PITX2, PITX3, PKN2, PKNOX2, PLA2R1, PLAAT4, PLAC8, PLAUR, PLBD1, PLD5, PLEKHB2, PLEKHG4, PLEKHG6, PLET1, PLIN3, PLK2, PLPP2, PLXNA1, PLXNA4, PMFBP1, PNP, PNPLA5, PNPLA7, PNPO, POC5, PODNL1, POGLUT3, POLE, POLE4, POLR2C, POLR2K, POMGNT2, PON1, POU2AF3, POU2F3, POU3F3, PPFIA2, PPFIBP1, PPIB, PPIF, PPM1G, PPP1CB, PPP1R12B, PPP1R17, PPP1R1A, PPP2R2C, PPP2R2D, PRAMEF5, PRDM1, PRDM14, PRDM8, PRDX2, PRELID3A, PRICKLE1, PRICKLE2, PRKAA2, PRKCD, PRMT2, PRMT8, PRPF18, PRPF40A, PRR3, PRRT2, PRRT4, PRRX1, PRSS27, PRSS38, PRSS48, PRTN3, PSD2, PSD4, PSMA1, PSMA2, PSMB9, PSMC4, PSME3IP1, PSMG4, PSORS1C1, PTER, PTH2R, PTHLH, PTK2B, PTMA, PTN, PTOV1, PTPMT1, PTPRE, PTPRG, PTTG1, PTTG1IP, PTX3, PURA, PUSL1, PWWP2B, PYGO2, QTGAL, QTMAN, RAB10, RAB1B, RAB3B, RAB3D, RAB3GAP2, RAB43, RAB8A, RABGAP1L, RAD51C, RADIL, RALA, RAMP2, RANGRF, RAP1B, RAP2A, RAPGEF2, RASA2, RASEF, RASGEF1C, RASL10A, RASL12, RASSF1, RASSF2, RASSF8, RBM20, RBM38, RBM43, RBM7, RBP5, RBPJL, RBPMS, RCSD1, RDX, REEP6, RELL1, REM2, REPIN1, RERE, RESP18, RFFL, RFLNA, RFT1, RFX2, RGCC, RGMA, RGMB, RGS14, RGS16, RGS6, RHEB, RHOQ, RHOT2, RHOV, RHPN1, RIDA, RILP, RILPL1, RIMKLA, RIN3, RIOK2, RIOX2, RIPK1, RMP64, RNASEL, RND3, RNF13, RNF135, RNF138, RNF182, RNF214, RNF220, RNF32, RNF39, RPL12, RPL19, RPL23, RPL26, RPP21, RPP40, RPRD2, RPRM, RPS13, RPS20, RPS3A, RPS6KB2, RPTOR, RPUSD4, RRAS2, RREB1, RSPO2, RTF1, RUNX1T1, RUNX3, RXRG, RYK, S100A10, S1PR1, S1PR5, SACS, SAMD12, SAMD4A, SAYSD1, SCFD2, SCGB1C1, SCGB3A1, SCMH1, SCN1B, SCN2B, SCN9A, SCOC, SDAD1, SDC3, SDK2, SEC11C, SEC22A, SEC61A1, SECTM1, SELPLG, SEMA4B, SEMA5B, SEMA6A, SERGEF, SERINC5, SERPINB1, SERPINB6, SERPINE1, SESN1, SETBP1, SETD6, SF1, SFMBT1, SFRP2, SFSWAP, SFT2D3, SGIP1, SGSM3, SH2B2, SH2D6, SH3BP4, SH3D19, SH3PXD2B, SH3TC2, SHANK2, SHD, SHH, SHISA4, SHISA9, SHKBP1, SHOX2, SIK3, SIPA1L3, SIRPB2, SIRT6, SIVA1, SIX1, SIX3, SKOR1, SLC10A7, SLC11A2, SLC12A4, SLC12A5, SLC12A9, SLC15A3, SLC16A12, SLC1A2, SLC20A1, SLC20A2, SLC23A2, SLC23A3, SLC24A1, SLC25A28, SLC25A29, SLC25A42, SLC27A3, SLC2A11, SLC32A1, SLC35D1, SLC38A2, SLC39A10, SLC39A11, SLC39A4, SLC44A3, SLC45A1, SLC5A8, SLC6A5, SLC8A1, SLC9D1, SLCO2A1, SLFN11, SLITRK6, SLU7, SMAD3, SMIM19, SMNDC1, SMYD3, SNAPC1, SNCAIP, SNIP1, SNRK, SNX29, SNX32, SNX7, SOD3, SORBS2, SORCS3, SORL1, SOWAHA, SOX1, SOX12, SOX14, SOX17, SOX2, SOX8, SP140L, SPAG9, SPATA2, SPDL1, SPHK2, SPIDR, SPINT2, SPOCK1, SPOCK2, SPPL3, SPRY4, SPSB2, SPSB4, SPTBN1, SPTSSB, SRC, SRCIN1, SRD5A3, SRGN, SRL, SSPN, SSTR3, SSTR5, ST14, ST3GAL6, ST6GALNAC2, ST6GALNAC5, ST7, ST8SIA4, ST8SIA6, STAC2, STAMBPL1, STAT6, STIL, STIM2, STIMATE-MUSTN1, STK11, STK38L, STMN3, STPG1, STPG4, STUB1, STXBP6, STYXL1, SUPT16H, SUPT3H, SV2A, SV2B, SYCP3, SYPL1, SYT5, SYTL3, TACC1, TACR2, TAF11, TAF6L, TAFA3, TAGLN2, TAL1, TANK, TAP2, TARS1, TARS2, TATDN2, TAX1BP1, TBC1D14, TBC1D19, TBC1D21, TBC1D31, TBC1D5, TBC1D9B, TBCEL, TBPL1, TBX1, TBX15, TBX18, TCF19, TEAD4, TEKT3, TENT5A, TERB1, TESMIN, TET1, TEX14, TEX22, TEX29, TEX44, TFCP2, TFDP1, TGFB2, TGFBR3L, TGFBRAP1, TGM2, TGS1, THAP11, THBS2, THEMIS2, THNSL1, THSD7B, THY1, TIAM1, TIFA, TIMM13, TIMP3, TIMP4, TINAG, TIPE1, TIPIN, TLCD4-RWDD3, TLE3, TLE4, TLE6, TLNRD1, TLR4, TLR5, TLX1, TMC4, TMCO4, TMED1, TMEM114, TMEM121B, TMEM161B, TMEM167B, TMEM170A, TMEM18, TMEM182, TMEM184B, TMEM200B, TMEM204, TMEM238, TMEM240, TMEM242, TMEM33, TMEM62, TMEM8B, TMEM94, TMOD2, TMPRSS13, TMPRSS15, TMPRSS2, TMPRSS9, TNF, TNFRSF10B, TNFRSF10D, TNFRSF18, TNFRSF19, TNFRSF25, TNFSF13B, TNIK, TNP1, TNS2, TNXB, TOB1, TOMM20L, TOP6BL, TP53I11, TP53I13, TP53INP2, TP53TG5, TPK1, TPPP, TPRG1, TRABD, TRAF3IP3, TRAP1, TRAPPC9, TRIM10, TRIM22, TRIM26, TRIM27, TRIM35, TRIM36, TRIM4, TRIM46, TRIM67, TRIM7, TRMT1, TRMT11, TRMT9B, TRMU, TRNP1, TROAP, TRPA1, TRPC4AP, TRPS1, TRUB1, TSBP1, TSC22D4, TSEN2, TSHZ2, TSPEAR, TSPO2, TSPYL5, TTC21B, TTC38, TTC8, TTC9B, TTF2, TTPA, TTYH3, TUBA4A, TWIST1, TWIST2, TXNDC16, TYW2, UBASH3B, UBC, UBE2E2, UBE2W, UBE2Z, UBOX5, UBQLN4, UBR4, UBXN10, UBXN7, UCKL1, UCN, ULK3, ULK4, UNC119B, UNC5A, UNCX, UPK1A, UQCR11, USH2A, USP42, UTP20, UVSSA, VAMP2, VAMP3, VAMP5, VAV2, VAX2, VCPIP1, VOPP1, VPS13B, VPS54, WAPL, WBP1L, WDCP, WDFY1, WDR25, WDR27, WDR3, WDR35, WDR37, WDR43, WDR46, WIPF1, WNK4, WNT2, WNT2B, WNT3A, WNT5A, WT1, XRCC3, XXYLT1, YAF2, YAP1, YBX2, YJU2B, YPEL5, YWHAG, ZACN, ZAR1, ZBED3, ZBTB1, ZBTB16, ZBTB38, ZBTB7B, ZBTB9, ZC3H14, ZC3HC1, ZCCHC4, ZDHHC4, ZFHX3, ZFP36, ZFP36L1, ZFP36L2, ZFP90, ZFYVE1, ZIK1, ZMIZ1, ZMIZ2, ZMYND11, ZNF134, ZNF177, ZNF184, ZNF23, ZNF264, ZNF281, ZNF300, ZNF311, ZNF331, ZNF385A, ZNF408, ZNF423, ZNF48, ZNF487, ZNF503, ZNF507, ZNF521, ZNF560, ZNF568, ZNF570, ZNF608, ZNF609, ZNF611, ZNF622, ZNF641, ZNF668, ZNF677, ZNF703, ZNF704, ZNF706, ZNF710, ZNF77, ZNF770, ZNF772, ZNF776, ZNF777, ZNF79, ZNF814, ZNF830, ZNF846, ZNHIT1, ZSCAN23, ZSCAN9, ZW10, ZWILCH
Column: supp_gr.169011.113_Supplemental_Table_8.xlsx-ST8-Unnamed_4
Caption: Supplemental Material

Genes (28): ANKRD33B, CILP2, DIO3, ELOVL2, FAM241B, FHL2, IFT80, KIAA1143, KIF15, KLHL40, MCF2L, MYLK, PCED1A, PHLDA3, PRRT1, RANBP17, SIM1, SIX6, SMAD2, SNN, SOX12, TRIM59, TUBG2, UNC13A, VPS16, YTHDC1, ZNF274, ZNF577
Column: supp_gr.169011.113_Supplemental_Table_7.xlsx-ST7-Unnamed_2
Caption: Supplemental Material

Genes (5): HAND2, HOXA11, PITX2, SIX2, TBX15
Column: supp_gr.169011.113_Supplemental_Table_27.xlsx-ST27-Supplemental_Table_27_Primers_used_for_pyrosequencing_validations
Caption: Supplemental Material

Paper: PMC4317171 (part 2 of 2)
